Source: Rummagene, which extracts columns of genes from supplementary tables. Genes are given as human symbols even where the study used another organism, and not in the table's order.

Genes (1802): AADAC, ABAT, ABCA7, ABCD2, ABL1, ABRA, ACAA1, ACACA, ACADVL, ACAT1, ACE2, ACO1, ACOT9, ACP3, ACSL4, ACTN2, ACVR1C, ACVRL1, ADAM17, ADAM2, ADAM29, ADAMTS2, ADCY1, ADCY2, ADCY3, ADCY6, ADCY7, ADCY8, ADCYAP1, ADD3, ADGRE1, ADGRG4, ADGRL3, ADH5, ADH7, ADIPOQ, ADIPOR2, ADIRF, ADNP, ADORA1, ADRA1A, ADRB2, ADSL, ADSS1, AGAP2, AGER, AGFG1, AGRN, AGT, AGTR1, AGTR2, AHCY, AHI1, AHR, AIF1, AIP, AK9, AKAP13, AKAP6, AKAP8L, AKR1B10, AKT1, AKT1S1, AKT2, ALAS2, ALDH3B2, ALDOC, ALOX12, ALX4, AMHR2, ANG, ANGPT1, ANK2, ANK3, ANKRD17, ANO6, ANP32B, ANXA1, ANXA2, AP1AR, AP1G1, AP1S3, AP2A1, AP2A2, AP2M1, AP3D1, AP3S2, APAF1, APC, APC2, APEX1, APLF, APLN, APOA1, APOA2, APOA4, APOA5, APOB, APOBEC1, APOBEC2, APOBEC3F, APOC2, APOE, APP, AQP1, AR, ARAP1, ARF1, ARF4, ARG1, ARG2, ARHGAP4, ARID3A, ARIH2, ARK2C, ARL1, ARNT, ARRB1, ARRB2, ASB11, ASCL1, ASMT, ASPDH, ASS1, ATAD1, ATAD5, ATF3, ATG14, ATG16L1, ATG7, ATOH1, ATP1A1, ATP1A2, ATP1B1, ATP2B3, ATP2B4, ATP4A, ATP5F1E, ATP5MF, ATP5PB, ATP5PD, ATP5PF, ATP6V0A1, ATP6V0B, ATP6V1B1, ATR, AURKB, AUTS2, AZIN2, B3GALNT2, B3GALT5, B3GAT3, B3GNT8, B4GALT1, BABAM1, BACE1, BACE2, BAD, BAG1, BAG5, BAIAP2, BAK1, BANK1, BASP1, BATF, BBC3, BBS2, BCL2, BCL2L1, BCL3, BCL6, BCR, BDKRB2, BDNF, BEND3, BEST2, BEST4, BGLAP, BICD2, BIN1, BIRC2, BIRC5, BMP10, BMP2, BMP4, BMP6, BMP7, BMPR1A, BMPR1B, BMPR2, BNIP3L, BRAF, BRCA1, BRIP1, BST1, BTBD9, BTK, BTN3A1, BUB1B, C1QTNF12, C1QTNF4, C1QTNF6, C2CD3, C3, C5, CA12, CA5B, CACNA1D, CACNA1I, CACNG5, CALB1, CALM2, CALM3, CAMK1D, CAMSAP2, CANX, CAPN3, CAPRIN1, CAPZA2, CARD18, CARHSP1, CARM1, CARNMT1, CASP1, CASP3, CASP4, CASQ1, CAV1, CAV3, CBARP, CBL, CBLB, CBLN2, CC2D2A, CCBE1, CCDC63, CCDC88B, CCL17, CCL26, CCN2, CCN3, CCNB1, CCND1, CCND2, CCR1, CCR2, CCR5, CCR6, CCR7, CCSER2, CCT5, CCT7, CD109, CD1B, CD200, CD248, CD28, CD300A, CD36, CD38, CD3E, CD4, CD44, CD58, CD6, CD68, CD84, CD86, CDC14B, CDC14C, CDC23, CDC25B, CDC40, CDC42, CDC42EP1, CDC42EP2, CDC42EP5, CDK1, CDKN1A, CDKN1B, CDKN1C, CDKN2A, CDKN2D, CDON, CDS2, CDT1, CDX4, CEL, CELF1, CENPE, CENPF, CENPL, CENPQ, CENPS, CERKL, CFAP298, CFD, CFL2, CFLAR, CFTR, CGREF1, CHAC1, CHCHD10, CHD5, CHEK2, CHGA, CHKB, CHL1, CHMP2A, CHMP4B, CHN1, CHRD, CHRDL2, CHRM5, CHRNA3, CHRNA7, CHRNB2, CHSY1, CHTOP, CHUK, CIB1, CIB2, CIC, CITED1, CITED2, CKLF, CLASP2, CLCN1, CLCN3, CLEC10A, CLEC3B, CLEC4C, CLEC4E, CLEC5A, CLIC2, CLIC4, CLIP3, CLK2, CLRN1, CLSTN1, CLTC, CLTRN, CLU, CMKLR1, CNEP1R1, CNIH2, CNIH3, CNMD, CNOT3, CNP, CNR1, CNR2, CNTF, CNTN1, CNTN2, CNTNAP2, COL11A1, COL11A2, COL14A1, COL20A1, COL3A1, COL5A1, COL9A3, CORO1C, CPE, CPEB2, CPEB3, CPQ, CPT2, CR1, CREB1, CREBL2, CRH, CRHBP, CRISPLD1, CRISPLD2, CRK, CRYGS, CRYZL2P-SEC16B, CSF1, CSF2, CSH1, CSN3, CSNK1E, CSNK2A1, CSNK2B, CSTA, CTDSPL2, CTH, CTNND2, CTR9, CTSH, CUX1, CUX2, CX3CL1, CXADR, CXCL11, CXCL12, CXCL13, CXXC1, CYBA, CYFIP2, CYLD, CYP11A1, CYP19A1, CYP1A1, CYP26C1, CYP27A1, CYP27B1, CYP2A13, CYP2A6, CYP2C9, CYP2D6, CYP4A11, CYP4F12, CYP51A1, D2HGDH, DAO, DAPK3, DAPL1, DAXX, DAZ1, DBH, DBNL, DBP, DCANP1, DCSTAMP, DCTN1, DCUN1D3, DDB1, DDB2, DDC, DDIT4, DDX17, DDX39B, DDX4, DDX5, DEAF1, DECR1, DECR2, DEFB1, DEFB114, DEFB118, DEGS1, DENND5A, DES, DFFB, DGAT1, DHCR7, DHX36, DICER1, DIO3, DISC1, DKC1, DLC1, DLG1, DLL1, DLST, DLX1, DMPK, DMTN, DNAAF6, DNAJB12, DNASE1L3, DNM1, DOCK1, DOCK2, DOCK4, DOCK8, DOLK, DONSON, DOT1L, DPYSL3, DRD1, DRD2, DRD3, DRD4, DSC2, DSC3, DSG2, DSPP, DTX3L, DUOX1, DUS2, DUS4L, DUSP1, DUSP19, DUSP22, DVL1, DYNC1LI2, DYNLL1, DYNLL2, DYNLT2B, DYRK1A, E2F1, E2F6, E2F7, ECHS1, ECT2, EDAR, EDNRB, EEF1D, EFNA1, EFNA4, EFNB2, EGFR, EGLN3, EGR1, EGR2, EHD1, EHD3, EID1, EID2, EIF2AK2, EIF3K, ELF3, ELOVL1, ELOVL2, EMILIN1, EMX2, ENDOG, ENG, ENPP1, ENTPD5, EOMES, EP300, EPAS1, EPB41L3, EPC2, EPGN, EPHA1, EPHA2, EPHA3, EPHA4, EPHB2, EPHB3, EPHX2, EPM2AIP1, EPO, EPPK1, EPS15, EPS8, EPS8L3, ERBB4, ERCC4, ERG28, ERI1, ERN1, ERRFI1, ESR1, ETFBKMT, ETFDH, ETS1, ETV5, EVC, EVI2B, EVL, EXO1, EXOC4, EXOC8, EXOSC2, EXOSC8, EXTL3, EYA1, EZR, F2, F2RL1, FABP3, FABP5, FADD, FAF1, FAIM2, FAM89B, FAR2, FBLN1, FBN1, FBN2, FBXO22, FBXO4, FBXO5, FBXW7, FCER1G, FCGR2B, FCN1, FCRL3, FECH, FEM1B, FES, FFAR1, FFAR2, FFAR4, FGA, FGB, FGF1, FGF10, FGF13, FGF14, FGF18, FGF8, FGF9, FGFR1, FGFR2, FGFR3, FGG, FGR, FIGNL2, FKBP15, FKBP1A, FKBP1B, FKBP4, FLCN, FLNA, FLOT2, FLRT3, FLT1, FLT4, FMN1, FMO2, FMR1, FN1, FNDC3A, FOLR1, FOLR2, FOXB1, FOXC1, FOXF1, FOXG1, FOXO3, FOXO4, FOXP1, FOXP3, FPR2, FSHB, FSHR, FST, FSTL3, FSTL4, FZD5, G6PD, GABARAPL2, GABBR1, GABRA2, GABRG3, GABRR1, GADD45A, GADD45G, GALK1, GALK2, GAPDH, GAS6, GATA2, GATA3, GATA4, GBA1, GCDH, GCH1, GCK, GCLM, GCNT4, GCNT7, GHR, GHRL, GHSR, GIPC1, GIPR, GIT1, GJA1, GJB1, GJB6, GK5, GKN1, GLI2, GLI3, GLP1R, GLTP, GNA12, GNA13, GNAI3, GNB1, GNB1L, GNB5, GNPTAB, GNRH1, GPAM, GPAT4, GPC1, GPC3, GPER1, GPNMB, GPR183, GPR33, GPR55, GPSM1, GPX4, GRHL2, GRID2, GRIK3, GRIN1, GRIN2A, GRIN2C, GRK4, GRK7, GRM5, GRM7, GRN, GSDMD, GSK3B, GSN, GSTP1, GSTT1, GSTZ1, GSX2, GTF2B, GTF2F1, GTPBP1, GUCA1A, H1-2, H1-6, H2AX, H2BC11, H3-3B, H4C12, H4C15, H4C3, H4C8, HADH, HAND2, HAS3, HAUS5, HBA2, HBB, HBD, HBM, HCAR2, HCK, HCLS1, HDAC1, HDAC3, HDAC4, HDAC7, HDGF, HELT, HERPUD1, HES1, HES5, HEXB, HEXIM1, HFE, HGF, HIF1A, HIP1, HIPK1, HIPK2, HJV, HK2, HLA-E, HLA-G, HMG20A, HMGB1, HMGB2, HMOX1, HMOX2, HNMT, HNRNPC, HNRNPD, HNRNPU, HOXA1, HOXA9, HOXB13, HOXB3, HOXB8, HOXD4, HP, HPCA, HPGDS, HPRT1, HPX, HRG, HRH2, HRH3, HSBP1, HSF1, HSPB8, HTR1B, HTR2A, HTR2B, HTR2C, HTR5A, HTRA4, HUS1, HYAL1, HYAL2, HYAL3, ICAM1, ICE2, ICOSLG, ID2, ID3, IDE, IDO2, IFI44, IFIT1, IFIT5, IFNA16, IFNA2, IFNA21, IFNE, IFNG, IFNL1, IFNW1, IFT20, IFT88, IGF1R, IGFBP5, IHH, IKBKB, IL10, IL12A, IL12B, IL13, IL15, IL17A, IL17D, IL17F, IL18, IL18RAP, IL1B, IL1RAPL1, IL2, IL23A, IL23R, IL2RA, IL36A, IL4, IL6, IL6R, IL7R, ILF3, IMMT, ING2, INHA, INHBB, INPP5D, INPP5J, INPP5K, INSIG1, INSR, INSRR, INTU, IP6K3, IQCF1, IQGAP1, IRF1, IRF3, IRF7, ISG15, ISL1, ISY1, ITGA3, ITGA4, ITGA9, ITGB1BP1, ITGB2, ITGB4, ITM2C, ITPR2, IVNS1ABP, JADE2, JAG2, JAK2, JAKMIP1, JCAD, JCHAIN, JMY, JSRP1, JUN, KALRN, KANK1, KAT2B, KAT5, KAT6B, KATNAL1, KCNA2, KCND3, KCNE2, KCNJ16, KCNJ2, KCNS1, KDM1A, KDM4D, KDM6B, KDR, KEL, KHDRBS1, KIF18B, KIF1A, KIF1C, KIF2B, KIF3A, KIF5B, KIT, KLF4, KLHL41, KLK1, KLK6, KLRK1, KMO, KMT2D, KPNA1, KPNB1, KRAS, KRT33B, KRT6B, KRTAP13-4, L3MBTL1, LACRT, LALBA, LAMA1, LAMB2, LAMTOR1, LAMTOR3, LARP1, LARP4, LARS1, LAT, LCAT, LDB1, LDLR, LEFTY1, LEP, LGR4, LHCGR, LHX4, LHX6, LIF, LILRB4, LIMS1, LLGL1, LMAN1, LMNA, LMOD1, LMOD3, LOC102724197, LONP2, LPAR1, LPAR3, LPL, LRG1, LRP1, LRP5, LRP6, LRRC4B, LRRC8A, LRRK2, LRTM1, LTF, LYST, LZTS1, MACF1, MACIR, MAD2L2, MAF, MAFB, MALT1, MAMSTR, MANBA, MAP3K20, MAP3K3, MAP3K8, MAP4K1, MAP4K2, MAP4K5, MAPK1, MAPK14, MAPK15, MAPK3, MAPK8, MAPK8IP2, MAPK9, MAPKAP1, MARK4, MAS1, MASP2, MATN1, MATN4, MAVS, MBL2, MC1R, MCM6, MDH1B, MECOM, MECP2, MED1, MED12, MED18, MEF2C, MEGF8, MEI1, MELTF, MEN1, MESD, METTL14, METTL21C, MFNG, MGP, MIA3, MICB, MID1, MIEF2, MIF, MKKS, MKS1, MLYCD, MMP12, MMP14, MMP8, MORF4L1, MRAP2, MRI1, MRPL20, MRPL3, MRPS11, MRPS23, MSX1, MSX2, MT-CO2, MT-ND1, MT-ND4L, MT3, MTA3, MTAP, MTCL1, MTFR2, MTHFR, MTM1, MTOR, MTPAP, MTPN, MUL1, MUS81, MYB, MYBPC1, MYBPC2, MYF6, MYH10, MYH14, MYL2, MYO16, MYO1E, MYOCD, MYOF, MYOG, MYOZ1, NANOS1, NAPEPLD, NCKAP1, NCKAP1L, NCKAP5, NCMAP, NCOA2, NCOA6, NDC80, NDFIP1, NDRG4, NDUFA7, NDUFA8, NDUFC2, NDUFV3, NECTIN3, NEDD4, NEK2, NEK6, NELFCD, NETO1, NF1, NFATC2, NFKB1, NFYB, NGF, NGFR, NIBAN1, NIBAN2, NIN, NIPBL, NKAIN4, NKX2-1, NKX3-1, NKX6-1, NKX6-2, NLE1, NLGN3, NLGN4X, NLN, NLRP12, NLRP7, NME2, NME5, NMU, NMUR1, NMUR2, NNT, NOD2, NODAL, NOG, NONO, NOP53, NOS1, NOSTRIN, NOTCH1, NOX4, NPFF, NPLOC4, NPM1, NPRL2, NPSR1, NPTX2, NPVF, NQO1, NR1D1, NR2E1, NR3C1, NRARP, NRG1, NRIP1, NRP1, NSDHL, NTN1, NTRK1, NTRK2, NUCKS1, NUDT11, NUDT4, NUP210, NUP50, NUP62, NUPR1, NUS1, OAS2, OCA2, OGN, OPA1, OPN1MW, OPN1SW, OPRK1, OPRM1, OR10A7, OR14C36, OR2T11, OR4C46, OR56A5, OSMR, OSR1, OTC, OTOA, OTUB1, OTUD4, P2RX4, P2RX7, P2RY12, P2RY6, PACSIN2, PADI2, PAEP, PAIP1, PAK1, PANX3, PAQR3, PARK7, PARP1, PARP10, PARP9, PAX4, PAX6, PAX8, PAXIP1, PCDHGA12, PCDHGB4, PCGF6, PCNA, PCOLCE2, PCSK9, PDCD1, PDCD10, PDCD5, PDE4B, PDE4D, PDE8B, PDGFA, PDGFRA, PDGFRB, PDHX, PDK4, PDPN, PDS5A, PELI3, PERP, PEX26, PFKM, PFKP, PFN2, PGAM4, PGAP1, PGF, PGLYRP4, PGRMC1, PGRMC2, PHAF1, PHB2, PHKG2, PHOSPHO1, PHOX2B, PHYH, PIAS4, PICK1, PIEZO1, PIGC, PIGN, PIGY, PIH1D2, PIK3AP1, PIK3C2G, PIK3CG, PIK3R4, PIK3R5, PIK3R6, PIKFYVE, PIN1, PINK1, PINX1, PIP5K1C, PIRT, PITX2, PITX3, PIWIL2, PIWIL4, PKD1L1, PKD2, PLA2G10, PLA2G1B, PLA2G4A, PLAAT1, PLAAT3, PLAG1, PLCB1, PLCB2, PLCB3, PLCL2, PLIN5, PLK2, PLK4, PLOD3, PLXNA2, PLXNA3, PLXNB2, PLXND1, PM20D1, PML, PMVK, PNKP, PNP, PNPLA2, POLQ, POLR1B, POLR2B, POLR2C, POLR2E, POLR2J, POLR2L, POLR3A, POLR3F, PON1, POU3F2, POU3F3, POU4F1, POU4F2, PP2D1, PPARG, PPARGC1A, PPEF1, PPFIA3, PPIAL4D, PPID, PPIE, PPIH, PPIP5K1, PPP1CB, PPP1CC, PPP1R13L, PPP1R14B, PPP1R16B, PPP2R1A, PPP2R1B, PPP2R5B, PPP6C, PPTC7, PRAG1, PRDM12, PRDX1, PRDX4, PRG3, PRKAA2, PRKACA, PRKCB, PRKCE, PRKCI, PRKDC, PRKN, PRMT1, PRMT5, PRMT6, PRNP, PROM1, PROX1, PRPF39, PRPS1L1, PRRX1, PSEN1, PSMA6, PSMB10, PSMB3, PSMB5, PSMB8, PSMB9, PSMC1, PSMC3IP, PSMC6, PSMD14, PSMD2, PSMD5, PSME4, PSMG2, PSPH, PTAFR, PTEN, PTGES3, PTGS2, PTH, PTK2B, PTN, PTPMT1, PTPN11, PTPN6, PTPRC, PTPRJ, PTPRT, PTX3, PUM1, PURA, PUS7, PXDN, PYCR1, QPRT, R3HDML, RAB10, RAB11A, RAB1A, RAB30, RAB32, RAB39B, RAB3C, RAB3D, RAB40B, RAB7A, RAB7B, RAB8A, RABEP1, RABL2A, RAC1, RAC2, RACGAP1, RACK1, RAD21L1, RAD51AP1, RAET1G, RAG1, RAG2, RANBP6, RANGAP1, RASAL1, RASSF2, RB1CC1, RBM14, RBM22, RBM24, RBM4B, RBM5, RBMY1A1, RBPJ, RCC1, RCC2, RDH14, RDX, REC8, RECQL5, REEP2, RELL1, RELN, RET, RETN, RFC3, RFT1, RFTN1, RGCC, RGL2, RGN, RGS2, RHBDD3, RHO, RHOA, RHOBTB3, RHOC, RICTOR, RIF1, RIMS1, RIPK1, RNASE3, RNASE7, RNF19A, RNF207, RNF217, RNF34, RNF40, RNFT1, ROBO1, ROBO2, ROR1, RP1, RP1L1, RPL11, RPL12, RPL18A, RPL26, RPL3, RPL31, RPL36, RPL38, RPN1, RPRD1B, RPS6KB1, RRAD, RRAGA, RS1, RSAD2, RSPO1, RUFY3, RUFY4, RUNX1, RUVBL2, RYBP, RYK, RYR2, S100A10, S100A12, S1PR2, SAA1, SACK1H, SACM1L, SALL4, SAR1B, SASH1, SASH3, SCARF1, SCGB1A1, SCIN, SCN4B, SCRIB, SDE2, SDS, SEC14L2, SEC24B, SEH1L, SEL1L, SEMA3C, SEMA3D, SEMA4F, SEMA5A, SEMA6D, SEMA7A, SEPHS1, SEPHS2, SERGEF, SERINC3, SERINC5, SERPINA12, SERPINE1, SET, SFPQ, SFRP1, SFRP2, SFRP4, SFTPD, SGO1, SH2B2, SHANK1, SHANK3, SHH, SHISA6, SHLD3, SHROOM2, SIAH1, SIRT1, SIRT2, SIRT4, SIX1, SKA1, SKIL, SKOR1, SLC11A1, SLC17A8, SLC23A2, SLC26A3, SLC27A1, SLC30A9, SLC32A1, SLC33A2, SLC35A4, SLC35A5, SLC36A1, SLC39A5, SLC3A1, SLC3A2, SLC43A2, SLC46A1, SLC5A5, SLC7A3, SLIT2, SLITRK1, SLITRK6, SLMAP, SLN, SLURP2, SLX1A, SLX4, SMAD3, SMAD4, SMAD6, SMARCA1, SMARCA4, SMARCB1, SMO, SMPD1, SMPD3, SNAI1, SNAP25, SNAPIN, SNCA, SNF8, SNRPC, SNTA1, SNW1, SNX5, SNX6, SOAT2, SOCS2, SOCS3, SOD2, SORT1, SOX10, SOX18, SOX4, SPAAR, SPAG5, SPART, SPCS1, SPIC, SPIN1, SPON2, SPRED1, SPRR2B, SPRTN, SPRY2, SPTBN4, SPTBN5, SRC, SRCIN1, SRD5A1, SRF, SRGAP2, SRI, SRM, SRPK1, SRSF10, SRSF5, SSH1, ST3GAL2, ST6GALNAC3, STAG2, STAP1, STARD4, STC1, STEAP4, STIL, STK24, STMN2, STOM, STOX1, STOX2, STRA6, STT3B, STUB1, STX1A, STX6, STXBP2, STXBP4, SUFU, SULF2, SUMO1, SUPV3L1, SWAP70, SYAP1, SYNJ2BP, SYNPO, SYT15, TADA1, TADA3, TAF10, TAF1L, TAF9, TAMALIN, TAPT1, TAS1R3, TAT, TAX1BP3, TBC1D20, TBX1, TBX20, TBX21, TBX3, TBX5, TBXA2R, TCTN1, TDRD5, TERB2, TERF1, TERT, TET1, TFDP1, TFPI, TFRC, TGFB1, TGFB2, TGFB3, TGFBR1, THBS1, THPO, THRA, TIAM1, TIAM2, TIGAR, TIMM10, TIMM21, TIMP3, TLCD3B, TLK2, TLR3, TLR4, TLR6, TLR9, TM7SF2, TMBIM6, TMED10, TMED7, TMED9, TMEM115, TMEM127, TMEM178A, TMEM216, TMEM225, TMEM74, TMPRSS6, TMSB15B, TMSB4X, TMX2, TNF, TNFRSF11A, TNFRSF11B, TNFRSF13C, TNFSF11, TNFSF4, TNIP1, TNNC1, TNRC6B, TOB2, TOMM7, TOP6BL, TOR1A, TOR1B, TP53, TP53BP1, TP63, TP73, TPM1, TRAF3IP2, TRAF6, TRAPPC6B, TREM2, TRIB2, TRIM25, TRIM32, TRIM38, TRIM46, TRIM56, TRIM6, TRIM9, TRIOBP, TRIP11, TRIP13, TRMT61B, TRPC1, TRPM4, TSC1, TSG101, TSLIG3B, TSPO, TSR3, TTC19, TTK, TUBB, TUBB4A, TUBGCP4, TWF1, TWF2, TWIST1, TXNDC12, TYRO3, UBA5, UBC, UBD, UBE2B, UBE2J2, UBE3A, UBL4A, UBL4B, UBQLN2, UBR5, UCK2, UCKL1, UCN, UGT1A9, UNG, USP16, USP17L2, USP18, UTS2, VANGL2, VAPB, VCP, VDR, VEGFC, VEZF1, VPS11, VPS35, VPS4A, VPS9D1, VRK3, VSIG1, VSIG4, VSTM2A, WASHC4, WDR1, WDR11, WDR45B, WDR77, WDTC1, WFDC2, WFIKKN2, WIPF2, WLS, WNK1, WNT3A, WNT4, WNT5A, WNT9B, WRAP53, WWP2, XCL2, XPO7, XRCC3, XRN2, YARS1, YARS2, YBX2, YBX3, YME1L1, YWHAE, ZAP70, ZBTB18, ZC3H11D, ZC3H12A, ZC3H15, ZCCHC3, ZEB1, ZFP36, ZFYVE16, ZFYVE27, ZMIZ1, ZNF207, ZNF366, ZNF451, ZNF639, ZP2, ZRANB3
Column: bt-30-1-98-supple2.xlsx-GO_BP-Unnamed_47

Genes (1769): A2M, AADAT, AANAT, ABCA1, ABCC1, ABCC4, ABCD1, ABCG5, ABHD12, ABL1, ABL2, ABR, ACACB, ACAT2, ACER1, ACOD1, ACOT11, ACOT13, ACP5, ACSBG2, ACSL1, ACSL4, ACSM6, ACTC1, ACTN3, ACTN4, ACVR1, ADAM17, ADAMTS1, ADARB1, ADCY1, ADCY5, ADCY6, ADCYAP1, ADD1, ADGRF5, ADGRG5, ADH6, ADH7, ADIPOQ, ADM, ADNP2, ADO, ADORA1, ADORA2A, ADORA3, ADRA2A, ADRB3, ADRM1, AEBP1, AFG3L2, AGAP1, AGAP2, AGER, AGL, AGR2, AGRP, AGT, AGTR1, AGTR2, AHCYL1, AHI1, AHNAK2, AIMP1, AK7, AK8, AKAP8, AKR1B15, AKR1C2, AKR1C3, AKT1, ALDH1A3, ALDH2, ALDOA, ALK, ALMS1, ALPL, ALS2, ALX1, AMELX, AMIGO1, AMN, ANAPC10, ANGEL2, ANGPT2, ANXA1, ANXA2, AP1B1, AP1G1, AP3B2, AP3S2, APBA1, APCS, APLN, APLNR, APOA1, APOA2, APOA5, APOB, APOBEC1, APOBEC3B, APOC3, APOD, APOE, APP, APPL1, APPL2, AQP1, AQP3, AQP5, ARAP1, ARC, ARCN1, ARF5, ARF6, ARG1, ARHGAP36, ARHGAP4, ARHGEF15, ARHGEF19, ARHGEF2, ARHGEF7, ARHGEF9, ARID5B, ARIH2, ARL6, ARPC1A, ARRB1, ARRB2, ARRDC4, ASB5, ASCL1, ASPN, ASS1, ASXL1, ATF2, ATF4, ATG14, ATG5, ATG9B, ATM, ATP1A4, ATP1B1, ATP2A2, ATP2B1, ATP2B4, ATP4A, ATP4B, ATP5MC1, ATP5PD, ATP6AP1, ATP6V0A1, ATP6V1B2, ATP7A, ATP8A1, ATRAID, ATRX, ATXN1L, AUP1, AUTS2, AVP, AZU1, B4GALT3, BACE1, BAD, BAG4, BARD1, BAX, BBIP1, BBS2, BBS4, BCDIN3D, BCHE, BCL10, BCL2, BCL2L1, BCL6, BDKRB2, BFAR, BFSP2, BGN, BHLHA15, BID, BIN1, BIRC3, BMAL1, BMF, BMP2, BMP4, BMP5, BMP7, BMPR1B, BMPR2, BNIP3, BOK, BOLL, BPI, BPIFA1, BRAT1, BRCA1, BRD1, BRD4, BRD7, BRD8, BRINP1, BSX, BTN2A1, BTN3A3, C14orf39, C1R, CA2, CABIN1, CABP4, CACNA1C, CACNA1H, CACNA2D1, CACNG3, CACNG4, CALM1, CALM3, CAMKK2, CAMSAP3, CAPG, CAPZB, CARD10, CARD11, CARD8, CASP1, CASP4, CASP8, CASQ1, CAV1, CAV3, CBLB, CBX8, CCDC22, CCDC39, CCDC71, CCK, CCL1, CCL18, CCL3, CCL7, CCN1, CCN2, CCNB1, CCNB2, CCND3, CCR2, CCR6, CCT4, CCT7, CD160, CD163, CD1C, CD28, CD300A, CD34, CD55, CD6, CDC14C, CDC25C, CDC42EP2, CDC42EP5, CDK2AP2, CDK4, CDK5RAP2, CDKN1A, CDKN2A, CDKN2B, CDON, CDT1, CEBPA, CEBPB, CEBPG, CELF1, CENPX, CEP164, CEP55, CER1, CFL1, CFTR, CHAMP1, CHD3, CHD5, CHEK1, CHERP, CHGA, CHI3L1, CHIT1, CHMP2B, CHMP3, CHN2, CHP1, CHRDL1, CHRM1, CHRNA1, CHRNA2, CHRNA3, CHRNA7, CHRNB2, CHRNB3, CHRND, CHTOP, CIB1, CIDEA, CIDEB, CIMAP1A, CISH, CKAP2, CLASP1, CLC, CLCF1, CLCN2, CLDN18, CLIC2, CLIP3, CLN3, CLNS1A, CLOCK, CLPX, CLSTN3, CLTC, CLTRN, CLU, CMTM3, CMTM7, CNIH3, CNOT1, CNOT10, CNOT3, CNOT4, CNOT6L, CNOT7, CNR2, CNST, CNTNAP1, COL10A1, COL12A1, COL1A1, COL1A2, COL5A1, COL6A1, COLGALT1, COPS4, COPZ2, CORO1A, CORO1C, CPSF3, CPT1A, CPT1C, CPTP, CR1, CRAT, CREB1, CREB3, CRH, CRHBP, CRHR1, CRIPTO, CRISP3, CRISPLD2, CRKL, CRP, CRTAP, CRYAB, CSF1R, CSF2RB, CSF3, CSH2, CSK, CSN1S1, CSNK1A1L, CSNK1G2, CSNK2A1, CSNK2A2, CSTB, CTBP2, CTDP1, CTNNA2, CTNNB1, CTNNBIP1, CTR9, CTSA, CTSC, CTSG, CTSZ, CUBN, CUL3, CX3CL1, CX3CR1, CXCL10, CXCL13, CXCR2, CXXC1, CYB561D2, CYBA, CYFIP1, CYFIP2, CYP11B1, CYP1A2, CYP1B1, CYP26A1, CYP26C1, CYP27B1, CYP2B6, CYP2D6, CYP2E1, CYP2S1, CYP3A7, CYP4F2, CYP51A1, CYP7A1, CYP7B1, DAB1, DAB2, DAB2IP, DAP, DAPK2, DAZL, DBH, DBNL, DCHS1, DCN, DCTN2, DCTN3, DDB2, DDC, DDT, DDX1, DDX20, DDX3X, DDX5, DDX6, DENND2A, DGAT1, DGKK, DHCR24, DHRS7C, DHX36, DHX9, DIS3L2, DKC1, DKK1, DLG1, DLG5, DLL1, DLL3, DLL4, DLX1, DLX2, DMBT1, DMBX1, DMC1, DMD, DMRT1, DMTN, DNA2, DNAAF4, DNAH1, DNAJA3, DNAJB2, DNAJB4, DNAJC15, DNALI1, DNM2, DNMT1, DOCK10, DPP4, DRD1, DRD2, DRG1, DSC3, DSCAM, DSPP, DTNBP1, DTX1, DTYMK, DUSP1, DUSP10, DUSP22, DUSP3, DVL1, DVL2, DYNC2I2, DYNLL2, DYNLRB1, DYNLT2B, DYSF, E2F2, E2F7, EBP, EDAR, EDN1, EED, EEF2K, EFCAB7, EFEMP1, EFNA1, EFNB2, EFNB3, EFR3B, EFS, EGF, EGFR, EGR1, EIF2AK3, EIF2B1, EIF3L, EIF4G1, ELAC1, ELANE, ELF4, ELL, ELOVL6, EME2, EMP2, EN1, ENDOG, ENO1, ENPP3, ENPP7, EP300, EPHA2, EPHB1, EPHB2, EPO, EPS8, EPX, ERBB2, ERBB3, ERBB4, ERCC1, ERCC6, EREG, ESR1, ESRP2, ESRRB, ETHE1, ETS1, EVL, EXOC4, EXOC8, EYA1, EYA2, EYA4, EZH2, EZR, F12, F2R, F2RL1, FAAP100, FABP6, FAIM2, FAM3D, FARP2, FARS2, FASLG, FASN, FASTKD2, FAT4, FBH1, FBXL7, FBXW7, FCER1G, FCGR2B, FCRLB, FGA, FGB, FGF1, FGF10, FGF2, FGF20, FGF23, FGF8, FGF9, FGFR1, FGFR2, FGFR4, FGG, FGL2, FGR, FHL2, FIS1, FKBP1B, FLCN, FLNB, FLOT2, FLRT2, FLT1, FLT3, FLT4, FMN1, FMN2, FMO3, FMR1, FOLR2, FOLR3, FOS, FOSL1, FOXA1, FOXC1, FOXF1, FOXH1, FOXO1, FOXO3, FOXP3, FPR2, FRMD6, FRS2, FSHB, FSTL4, FUCA2, FUT7, FXN, FYN, FZD2, FZD3, FZD9, G6PD, GAB1, GAB2, GABRA1, GABRA3, GABRG2, GABRP, GABRR2, GAD1, GADD45A, GALK2, GALR2, GALT, GATA2, GATA3, GATA6, GBA1, GBF1, GBP1, GBP5, GBX1, GCH1, GCHFR, GDF15, GDF2, GDF3, GDI1, GEMIN7, GEN1, GET1, GGA3, GGT1, GH1, GHRH, GHRL, GHSR, GIP, GJA5, GJB2, GLE1, GLI1, GLI2, GLI3, GLRA1, GLRX3, GLRX5, GLUL, GMFB, GNA12, GNA15, GNAI2, GNAO1, GNG13, GNL3L, GNPTAB, GOLGA2, GOLGA4, GOLPH3, GOLPH3L, GPBAR1, GPC1, GPC3, GPER1, GPHN, GPLD1, GPR15LG, GPR3, GPR35, GPR75, GPR88, GPRASP3, GPRC5B, GPSM2, GPX1, GRB2, GRIK2, GRIK5, GRIN2B, GRIN2D, GRK1, GRM1, GRM2, GRN, GSC, GSK3A, GSTO1, GSTZ1, GSX2, GTF2A1, GTF2F2, GTSE1, GUCA1A, GUCA1B, H1-1, H1-3, H1-7, H2AX, H4C11, H4C15, H4C2, H4C8, HAAO, HACD4, HACL1, HADHA, HAMP, HAO1, HAS2, HAVCR2, HBB, HBE1, HCRT, HDAC2, HDAC4, HDAC6, HECW1, HECW2, HENMT1, HERC1, HES1, HES5, HEXA, HEYL, HFE, HHEX, HIF1A, HIP1R, HK1, HLA-A, HLA-DMA, HLA-E, HLA-F, HLA-G, HMG20B, HMGA2, HMGB1, HMGCR, HMGCS1, HMOX1, HNRNPD, HNRNPL, HOMER3, HOOK3, HORMAD1, HOXA10, HOXA5, HOXB13, HOXB4, HOXD9, HPCA, HPGD, HPRT1, HPS4, HPX, HR, HRAS, HRC, HS6ST1, HS6ST3, HSD11B2, HSF1, HSP90AA1, HSPA1A, HSPA2, HSPB6, HSPBP1, HSPD1, HTR1A, HTR2A, HTR7, HTRA1, HUS1, HYAL1, HYDIN, ICAM1, ID1, ID3, ID4, IFI30, IFNA1, IFNA17, IFNA4, IFNAR1, IFNB1, IFNG, IFT122, IFT140, IFT57, IGF1R, IGSF22, IKBKB, IKZF1, IL10, IL10RA, IL12A, IL12RB1, IL17A, IL17F, IL17RC, IL18, IL19, IL1B, IL1RAPL1, IL2, IL33, IL36RN, IL4, IL6, IL6R, IMMP1L, IMMP2L, IMPACT, INHA, INHBA, INHBC, INO80, INPP5F, INPP5K, INS, INTS1, INTS7, IP6K1, IPMK, IPO7, IQGAP1, IQGAP2, IRF1, IRF3, IRF7, IRS1, IRS2, ISG20, ISL1, ISLR, ITGA1, ITGA3, ITGAV, ITGB1BP1, ITGB2, ITGB3, ITGB5, ITPKA, ITPR3, IZUMO1, JAG1, JAK1, JAK2, JARID2, JMJD6, JPH1, JUNB, JUP, KALRN, KANK1, KARS1, KAT2A, KCNB1, KCNE1, KCNJ3, KCNK6, KCNS2, KCNV1, KCTD11, KCTD12, KDELR1, KDM4A, KDM4D, KDM5D, KDM6B, KERA, KHDRBS3, KIF13A, KIF1C, KIF24, KIF4A, KIT, KLF2, KLHL24, KLHL40, KLK2, KLK3, KLK8, KMT2A, KMT2B, KMT2D, KPNA2, KRT6A, KRT6C, KRT7, KRT83, LAMTOR2, LARP1, LARS2, LBP, LCAT, LCN2, LCTL, LDB1, LDLR, LDLRAP1, LEF1, LEFTY1, LELP1, LEMD2, LEP, LEPROT, LFNG, LGR4, LHX3, LIF, LILRA2, LILRB1, LILRB2, LILRB4, LIMA1, LIMD1, LIMK1, LMAN2, LMF1, LMNA, LNPK, LPCAT1, LPL, LRG1, LRP1, LRP4, LRRC32, LRRC7, LRRK2, LTA, LTF, LUC7L, LYNX1, LYPD1, LYPLA1, LYPLA2, LZTS1, MAD1L1, MAD2L2, MAFB, MAG, MAGOH, MALT1, MAP2K5, MAP2K7, MAP3K11, MAP4K1, MAPK14, MAPK3, MAPK7, MAPKAPK5, MAPKBP1, MAPRE2, MARVELD3, MAT1A, MATN1, MATN2, MAU2, MBIP, MBOAT7, MBP, MC2R, MCL1, MCM2, MCM7, MCMDC2, MCPH1, MCTS1, MDGA1, MDM2, MECOM, MECP2, MED1, MEF2C, MEIKIN, MEIS1, MELTF, MEN1, MERTK, MESD, METTL21C, METTL3, MFGE8, MFN2, MGMT, MIA3, MICALL2, MIER1, MINK1, MIOX, MKKS, MLH1, MLLT11, MLLT3, MMAA, MMP13, MMP28, MMP9, MMRN1, MORF4L1, MOSPD2, MPC2, MRE11, MRPL2, MRPL53, MRPS18A, MRPS33, MRPS9, MSL3, MST1, MSTN, MSX1, MSX2, MT-CO3, MT-ND4, MT-ND5, MT1A, MTOR, MTPN, MUC15, MUC21, MUCL1, MVD, MVP, MXD4, MYBPC2, MYBPC3, MYC, MYCBP2, MYD88, MYF5, MYL3, MYO7A, MYOC, MYOD1, MYOM2, NABP1, NAF1, NAPEPLD, NAT10, NAV2, NCAPD3, NCKAP1, NCKAP1L, NCR1, NCS1, NCSTN, NDC1, NDC80, NDE1, NDEL1, NDFIP1, NDUFA13, NDUFA9, NDUFS1, NEDD4, NEDD4L, NEK10, NES, NEU3, NEUROD2, NEUROG1, NEXN, NFATC1, NFE2L1, NFKB1, NFYC, NGFR, NIPA1, NIPBL, NIPSNAP2, NKX2-1, NKX2-2, NKX2-5, NKX3-1, NLE1, NLGN1, NLGN4Y, NLRC3, NLRP2B, NLRP6, NMB, NNAT, NOC2L, NOP53, NOS1, NOS1AP, NOSIP, NOTCH1, NOTCH2, NOTCH2NLA, NPC1, NPHS1, NPM2, NPRL2, NPY2R, NQO1, NR2E1, NR4A1, NR4A2, NR4A3, NRAS, NRG1, NRG3, NRGN, NRN1L, NSD2, NTAN1, NTRK3, NTSR1, NUDT1, NUDT5, NUMA1, NUMB, NUP160, NUP188, NUP37, NUP43, NUP50, NUP88, NUPR1, OCIAD1, OGN, OGT, OMG, OPRL1, OPRM1, OR10J5, OR2T34, OR4K14, OR4X2, OR51E2, OR56A4, OR5T1, OS9, OSBPL8, OSR1, OTUD3, OVGP1, OXA1L, P2RX7, P2RY12, P4HB, PABPC1L, PAF1, PAK1, PALLD, PAN3, PANX3, PARK7, PARVA, PAX1, PAX2, PAX6, PAX7, PBX1, PCBP4, PCDHB5, PCLO, PDE3A, PDE4D, PDE5A, PDGFB, PDGFC, PDGFRB, PDLIM5, PDPN, PDX1, PDXP, PDZD8, PECR, PER2, PF4, PFN2, PGM1, PHB1, PHB2, PHF19, PHPT1, PHYKPL, PIBF1, PICALM, PID1, PIERCE1, PIEZO2, PIGA, PIGF, PIH1D1, PIK3C3, PIK3CA, PIK3CB, PIK3CD, PIK3R6, PIM2, PINK1, PINX1, PIP4K2C, PKD2L1, PKDCC, PKP2, PLA2G2C, PLA2G4A, PLA2G5, PLAGL1, PLCB4, PLCG1, PLD6, PLK1, PLK2, PLK3, PLN, PLP1, PLPP4, PLXNB1, PMAIP1, PML, PNKD, POC1A, POF1B, POLR2C, POLR2D, POLR2F, POLR2K, POLR3G, POP4, POSTN, POU4F1, POU4F2, POU5F1, POU6F2, PPARA, PPARD, PPARG, PPARGC1B, PPBP, PPIAL4A, PPP1R13B, PPP1R1A, PPP1R1B, PPP1R3C, PPP1R9A, PPP2R3C, PPP2R5C, PRDM16, PRDM9, PRDX3, PRKACA, PRKACB, PRKAG2, PRKCD, PRKCI, PRKDC, PRKN, PRL, PRMT2, PRMT5, PRMT6, PRNP, PROP1, PROX1, PRPF19, PRPS1L1, PRPS2, PRSS21, PRSS37, PSEN1, PSMA7, PSMA8, PSMB10, PSMB4, PSMB6, PSMB9, PSMC1, PSMC2, PSMD1, PSMD3, PSMD7, PSME4, PSRC1, PTAFR, PTBP1, PTCH1, PTEN, PTGDR, PTGIS, PTGS2, PTK2, PTK2B, PTN, PTPN11, PTPN12, PTPN2, PTPRC, PTPRJ, PTPRN, PTX3, PUM1, PVR, PWP1, PYCARD, PYCR1, RAB11A, RAB11FIP2, RAB11FIP3, RAB27A, RAB27B, RAB2A, RAB31, RAB32, RAB3A, RAB3C, RAB3GAP1, RAB3IP, RAB7A, RAC3, RACK1, RAE1, RAET1L, RAN, RANBP3L, RANGRF, RAP1A, RAPGEF3, RARA, RASD2, RASSF1, RB1, RBCK1, RBM14, RBM15, RBM15B, RBM24, RBP4, RBPJ, RC3H1, RCHY1, RDH13, REC8, RECK, RELN, RER1, REST, RETREG3, RFC4, RFFL, RFX4, RGCC, RGN, RGS14, RGS4, RHOA, RIMBP2, RIMKLB, RIMS1, RIMS4, RIOK2, RIPK1, RIPK2, RIPOR2, RMI1, RNASE6, RNASEH2B, RNF135, RNF157, RNF180, RNF19B, RNF34, RNF4, RNF40, RNF6, ROBO1, ROBO2, ROCK1, ROCK2, ROGDI, ROR2, RORB, RPA1, RPA2, RPA4, RPE65, RPL13, RPL19, RPL32, RPL35, RPL3L, RPLP0, RPN2, RPRD1A, RPS3, RPS7, RPTOR, RRAGA, RRAGB, RRN3, RRP8, RSPO2, RTL10, RTN2, RUNX1T1, RUNX3, RUVBL2, S100A13, S100A14, S1PR1, SAA2, SAR1A, SASH1, SATB2, SAXO1, SBK1, SCARF1, SCN2A, SCN5A, SDC4, SDCCAG8, SDK1, SDR16C5, SEC24B, SEMA3A, SEMA3D, SEMA3F, SEMA4D, SEMA6C, SEPHS1, SERINC5, SERP1, SERPINA3, SERPINB2, SERPINB9, SERPINE1, SESN3, SETD3, SETD5, SETX, SEZ6L, SF1, SF3A1, SFRP1, SFRP2, SFXN2, SGF29, SGTA, SH3PXD2B, SHROOM3, SIN3A, SIRPA, SIRT1, SIRT2, SIRT4, SIX1, SIX3, SKI, SKIL, SLC11A1, SLC11A2, SLC12A2, SLC19A2, SLC22A9, SLC23A1, SLC24A4, SLC25A1, SLC25A17, SLC25A30, SLC26A1, SLC26A4, SLC27A5, SLC27A6, SLC29A3, SLC31A1, SLC32A1, SLC34A2, SLC35D3, SLC35G1, SLC38A9, SLC39A12, SLC3A2, SLC43A1, SLC45A2, SLC45A3, SLC46A2, SLC52A1, SLC5A3, SLC6A14, SLC6A3, SLC7A10, SLC9A4, SLC9A8, SLC9B2, SLF1, SLF2, SLFN13, SMAD2, SMAD3, SMAD4, SMAD7, SMARCA4, SMARCB1, SMC3, SMCR8, SMG1, SMO, SMR3A, SNAPIN, SNCA, SNX10, SNX18, SOAT1, SOCS3, SOCS5, SOD1, SOS1, SOX2, SOX4, SOX6, SOX7, SOX8, SPA17, SPART, SPATA22, SPCS3, SPEF1, SPEM3, SPEN, SPI1, SPIDR, SPINK1, SPINT2, SPON1, SPP1, SPRR2D, SPRTN, SPTBN4, SPTLC3, SREBF1, SRI, SRPK2, SRSF6, SSH3, SSNA1, SSTR2, SSTR4, ST18, ST3GAL4, STAC3, STK11, STK25, STMN1, STRADB, STRAP, STX3, STX4, STXBP1, SUCLG2, SUFU, SULT4A1, SWAP70, SYCE3, SYF2, SYNCRIP, SYNPO2, SYP, TAB1, TAB2, TAC1, TADA3, TAF12, TAF9B, TANGO2, TBC1D26, TBC1D3E, TBK1, TBL2, TBPL1, TBX2, TBX20, TCF21, TCIM, TCTA, TDO2, TEAD3, TERF2, TFDP2, TFEB, TFRC, TGFB1, TGFB2, TGFB3, TGFBR1, TGFBR3, TH, THADA, THBD, THEM4, THY1, TICAM1, TIFAB, TIGAR, TIMM9, TIMP4, TIPARP, TLR2, TLR3, TLR4, TLR6, TLR9, TMED2, TMEM108, TMEM123, TMEM161A, TMOD4, TMPRSS6, TNF, TNFAIP3, TNFRSF11A, TNFRSF13B, TNFRSF14, TNFRSF21, TNFSF11, TNFSF12, TNFSF14, TNFSF4, TNIP1, TNNC1, TNNI1, TNNI3K, TNNT2, TNR, TOM1L2, TOMM40L, TOMM5, TOR1A, TP53BP2, TP53TG5, TPPP3, TRAF2, TRAPPC4, TRAPPC5, TREM2, TREX1, TRH, TRIB1, TRIM3, TRIM5, TRIM6, TRIM71, TRIOBP, TRMT10C, TRPA1, TRPM2, TRPM4, TSEN15, TSEN54, TSKU, TSPO, TTL, TUBB4B, TUBB8, TWF2, TWIST1, TWSG1, TXN, TXN2, TXNIP, TXNRD3, TYR, TYROBP, TYW2, UBE2D3, UBE2E2, UBE2G2, UBE2J2, UBE2N, UBIAD1, UBLCP1, UCN, UCP1, UFL1, UGT1A4, UGT1A7, UMPS, UNC13A, UNC13D, UNC45A, UNC45B, UPRT, USP17L23, USP51, UTS2B, UVSSA, VAMP7, VANGL2, VAPA, VAT1, VAV3, VCAM1, VIM, VPS11, VPS18, VPS35, VPS37B, VPS39, VPS4A, VSTM2L, VTCN1, VTI1A, VWA2, VWC2L, WASF1, WASHC2C, WASL, WDR33, WDR81, WFIKKN1, WIPI1, WNK1, WNT1, WNT11, WNT5A, WNT7A, WRAP73, WT1, XBP1, XCL1, XKR7, XXYLT1, YWHAG, ZAP70, ZBTB16, ZBTB7B, ZC3H10, ZC3H12A, ZC3H8, ZDHHC17, ZEB1, ZFAND2B, ZFP36, ZFPM2, ZMYND8, ZNF16, ZNF268, ZNF326, ZNF335, ZNF365, ZNF689, ZNF703, ZP1, ZP3, ZSCAN4, ZWINT
Column: bt-30-1-98-supple2.xlsx-GO_BP-Unnamed_48

Paper: PMC8724844 (part 27 of 138)
